Paper: PMC8497061
Gene lists read by software from the paper's tables and supplementary files (Rummagene). Names were converted to human gene symbols, whatever the organism studied; row order is not kept.

Column: elife-69808-fig5-data2.csv--ABCA7
Caption: as to 1,000 sets of 23 genes drawn at random from the RBC proteome (**Figure 5—source data 2**)  Proteins present in mature RBCs.This list was derived from the Red Blood Cell Collection database (rbcc.hegelab.org) using a medium-confidence filter
Genes (904): ACP1, TMEM222, COPS5, ASAP1, XK, NDUFS1, RTN3, EMD, HSP90AA1, MYL4, DGKD, CAPZB, SLC14A1, HAGH, PLSCR4, SWAP70, TCEA1, IL7R, GNAS, ACTA1, NECTIN1, RAB33B, AHCY, SH3BGRL3, SLC2A4, GCLM, DIAPH1, SLC2A1, IL2RB, CA3, CKAP5, RPL7A, EEF2, MDH2, EGLN2, ACTN4, FLG2, PDCD6, ATP6V1G1, LCTL, DCUN1D1, MYH9, PSMB6, KCNN4, MICALL2, SLC19A1, FLOT2, CPT1A, ENO1, B3GAT2, SBDS, DNAJA4, EIF2B4, OARD1, ANLN, EPB41L2, TMED2, FIS1, SLC30A1, DIP2B, RAB6B, NASP, RAB15, FTL, HBM, GYPE, HS3ST2, PSMD10, GDI1, H2BC13, SNF8, FSD1L, YWHAG, CSNK1A1, MPO, LDHB, PSMA6, VRK1, S100A4, NCEH1, H2AC20, PSMC4, COPS3, RPL26, CIB1, PSMB10, HACL2, TMED9, KRT1, H2AC4, FHL5, OSBPL8, TECPR1, GNB2, TMED10, RPL9, IL1R1, TPM1, FARSB, DAAM1, RETN, PSMD12, WNK1, GLO1, LYZ, PRKAR1A, ATP5F1A, RAB11B, HELLS, COASY, ARG1, RELL1, CAPN1, DLG1, RAB8B, GPI, DDI2, CNRIP1, HECTD3, RPL28, RAB10, CARHSP1, HADHA, ATP2B1, KIAA1755, HPRT1, DERL1, KPNB1, FN3K, HNRNPH3, ATP11B, CD55, CHCHD6, JAGN1, PIP5K1A, CAPZA1, STK11, RPL17, HBG1, SCCPDH, KRT8, HSP90B1, DHRS7B, CD58, UBA1, BCAM, APMAP, COPS2, TMT1A, ARPC2, PSMD2, LPCAT1, DDX27, CEACAM6, COPS7A, REEP5, CLNS1A, DNAJC13, STX6, HSPD1, MYO1D, KRAS, CD9, MACROH2A1, CBR1, LNPEP, SH3GLB2, PPP6R3, RPS26, SLC44A2, ABCG2, FAM184A, NF2, C2CD2L, RPL12, AGPAT3, PLEK2, SPTAN1, MPP1, GNB1, PACS1, IL4R, MPST, INTS4, CCT4, UBE2O, SCFD2, TMEM237, ACTB, CAB39, VAT1, LDHA, SUCO, TMBIM1, ACTC1, CALM2, LCN2, KRT16, PIP, HTATIP2, APP, ARL8B, OLFM4, GNAI2, PTPRC, AP1S1, UQCRQ, RAB8A, EPHX1, HMBS, RAB7A, ADD1, ECHDC1, GSTP1, TUBA1A, RAB2B, RP2, CD44, TLN1, ANXA2, BSG, ANPEP, ACSL4, KPNA4, DMTN, HSP90AB1, TMX4, PSMD4, GCLC, PRG3, HTT, HEBP1, ICAM3, CSE1L, OLA1, TOLLIP, PSME1, C1orf198, GANAB, MBOAT7, RRM1, STRADB, PDAP1, TMX3, BMP2K, IL2RG, ARF6, PSMD7, DCTN4, SOD1, UBAC1, HSPA4, TTN, BLVRA, VDAC1, RALA, ICAM4, CCS, H1-5, FN1, PLSCR1, TNFRSF1B, HEATR1, TNFRSF1A, HBA2, ATP5F1B, ALDOA, DERA, PSMC3, GPS1, GNAI3, LARP1, IL6R, USP14, ALB, ABCE1, KRT5, MBLAC2, ERAP1, ACTR2, GNA11, SYNGR1, STX16, HSD17B11, NUCB2, DPP3, GPD2, NPEPPS, IFIT5, TSHR, NCSTN, UBE2I, RSU1, KRT14, CAPN5, TANGO2, ABCB6, PSMD6, ENDOD1, CD109, RAB12, DTD1, FAS, UBE2L3, PPP5C, STOM, ACSL1, PAFAH1B2, DSG1, PFKL, ROCK2, IPO7, PPP6R1, USP9X, PSMD8, TPD52L2, SPTB, SCFD1, GABARAPL2, ANK1, VCP, FAH, VAPA, MYH10, TRAPPC3, SRPK1, MLEC, FH, DNAJB2, TMED5, MYL12B, CALR, APOE, DDOST, HK1, CYBA, PFAS, CNP, ALDOC, CPNE2, TMCO1, COPA, STIP1, ROCK1, PSMA3, RPN1, USE1, APOL3, SMIM1, DCTN6, NPTN, USP15, ENG, PEBP1, UBR4, SFMBT2, ATP7A, ERMAP, PFKM, TMED4, EIF2S2, CDC42, BANF1, PDIA4, LRRC40, RAB3GAP2, ARF3, ALAD, RDX, IFNGR1, PDIA2, YWHAB, MARK3, SLC40A1, VAPB, TMEM63B, CFL1, SELENBP1, ATP6V1B2, ACAT2, PRG2, STX11, USP5, ACKR1, MYO1G, PI4K2A, VPS45, CAT, YWHAZ, SSB, IL1R2, PSMC1, SERPINH1, ADD2, ATP11C, ALDH1A1, ARPC4, SDCBP, DCTN1, ATP6V0A1, RHOG, P4HB, EFNB1, SERPINB12, ADSL, TNS1, AP2B1, KDELR1, MPP7, VDAC2, RAB18, BCAP29, PRDX6, PGRMC2, TMOD1, SPTBN1, ATP1A2, CNPY2, TF, GP1BA, DARS1, CLTA, VPS13C, HBE1, BAX, MPL, TMC8, LANCL1, PGK1, IL6ST, MTPN, CA2, PSMD3, MAPK1, KIT, ITGB2, TKFC, LAMP2, MFSD2B, S100A9, LXN, ESYT2, SLC25A3, IDH2, BNIP1, PSMA2, ATP2B4, PSEN1, GSTO1, STXBP2, EPB41, UQCRB, RRAS2, CYP4F3, KPNA3, MAPRE1, OXSR1, WDR87, TTLL12, PHKA2, SPTBN4, RHCE, F11R, REEP6, SLC12A6, PSMA4, TUBA1C, PDZK1IP1, VTI1A, TUBB4B, BLVRB, RHOA, CUL5, ACSL3, CD59, CD82, XPO7, TPM4, CAPNS1, RTN4, UQCRC1, FKBP2, VCAM1, NBAS, RPIA, BAG2, ALDH16A1, ATIC, APEH, NAPA, ABCC5, CA1, DNAJB11, SLC66A2, DHX9, DDB1, AQP1, RAB23, BASP1, ART4, SPCS3, PRMT5, KPNA1, CLU, HSPA8, GNB4, CSF1R, CISD2, CARM1, KRT2, MDH1, GAPDH, SLC25A24, LCP1, PNP, DHDH, PRDX3, STX8, SNAP91, RDH11, PREP, RAB1A, GAPVD1, RAB22A, HRNR, MEMO1, TXNDC5, VPS25, DCTN3, RAB4B, FBXO7, TSPAN14, MMP9, IPO5, RRP1B, RAP2B, THEM6, EPHB3, PITHD1, PRPS1L1, DHX29, SUN2, SLC1A7, RPS4X, YBX1, TMEM205, CDC50A, BCAP31, CCT6A, H1-3, ATP2B2, TM9SF3, TGM2, PPP6C, DSP, LMAN1, CHMP1B, ITSN1, CSF3R, CCT7, ISG20, EPB42, PSMD11, CYB5B, LYN, PRXL2A, COPS8, PCMT1, CANX, CD151, SERBP1, CCT2, GYPB, LBR, CUL2, RAPGEF2, LGALS3, NCAPG, COPS7B, TMX1, TKT, STX18, ITGAM, PSMD5, CCRL2, AP2A1, PSMA1, RAB5A, GOLT1B, STX7, LPCAT3, ENO2, RPS3, SLC4A1, ELMOD2, CYC1, SPTLC1, EHBP1L1, AK1, FHOD1, STXBP3, ACTBL2, LTF, EEF1A2, NECTIN2, GMPR, ANXA4, PSMC5, DHRS12, RNASE3, CAMP, SNAP23, CSF2RB, ACTR3, RAB5B, VASP, PTBP1, RNASE2, PSMB1, SPATA33, HBB, ATP2B3, ADPGK, HSPE1, KCNK5, PSMC6, POMGNT2, FBXL20, PDIA6, CLTB, PDIA3, NSFL1C, WDR77, HBA1, CUL3, ESYT1, ZFHX2, GLUD1, APOA1, DAZAP1, YOD1, FTSJ3, RAB5C, UROD, RAP2C, CUL1, ATL3, MOGS, SLC43A3, CTSG, SORD, SFT2D2, MYL6, PHF3, CPNE3, GNAQ, CYB5R3, YARS1, CAND1, MTAP, THBS1, ATP6V1D, DCTN2, PRKCSH, PSMB4, GDA, CC2D1A, ACLY, RUVBL2, EIF5A, CTSE, PSMD1, RPL27A, CENPF, SCAMP4, ITGB3, HP, EEF1G, TMEM33, TCP1, HSPA5, TPM3, PIP4P1, GYPC, USP7, HUWE1, KCMF1, ARL15, TMED7, DSCAML1, COX5A, SLC29A1, SLC43A1, PRDX4, RPL7, ABCC4, SMIM5, BPI, SEPSECS, PKM, PIEZO1, SLC16A1, LMAN2, LGALS9, PICALM, AP2M1, ANXA7, TPP2, CEACAM8, MPDU1, ST13, C3, ATP5PD, HSD17B12, EHD1, RHAG, NAE1, ACSL6, RNF123, MTHFD1, RUVBL1, FERMT3, TBC1D24, CYBRD1, CTDSP1, ARF4, DNAJC5, CLDND1, CR1, SH3BGRL2, SURF4, MINPP1, CD2AP, UBB, GNG2, ATP1A1, DLST, PRKDC, COX6C, MANF, RAB21, UGGT1, ERP29, SSR1, GNA14, VAMP8, PEPD, KRT9, GLRX, GLIPR2, PSMA7, ARHGAP1, CLTC, SFXN1, TSC22D4, PSMB7, NAPG, S100A6, PYM1, PSMF1, LTA4H, PDCD6IP, RALB, IMMT, ALDH3B1, GOLGA7, LPIN2, LAMP1, TMCC2, SLC2A3, CYBB, CCT5, GSS, PSMC2, AP1B1, MYO1C, ACHE, PGRMC1, DPCD, SYPL1, MAP2K3, NRDE2, FARSA, GDI2, ARL6IP5, CSNK2A1, PGD, EIF4A1, WDR91, ACTR1B, MYL12A, ERLIN2, TSPO, ANKFY1, TPI1, CAST, ATP6V1E1, SH3BGRL, SEMA7A, PSMB5, ATP6V1A, CRLF3, PPIB, ANP32A, RHD, ITGA2B, PRKACA, PNPLA6, LRRC57, ATL2, TLCD4, SPCS2, TOR1AIP1, SACM1L, EPS15L1, PHKB, PA2G4, NCLN, CRYZ, PRPSAP2, CCDC124, TMEM109, GOT2, ATP2A3, ARCN1, XG, RPS27A, SLC2A14, DCD, SERINC1, DNAJB1, RAD50, CD63, SPTA1, UBE2V1, FLNA, FSCN1, MTCH2, GDE1, PIP4K2A, GNA13, LGALS8, HSPB1, NME2, STX4, IPO9, HLCS, AHSP, CLIC3, NAP1L1, PRKAR2A, TBC1D10B, HYOU1, EZR, HINT3, RAB35, PRDX2, AQP3, RAP1B, LIFR, STX2, UQCRC2, SYNGR2, VPS13A, ANXA1, CIRBP, AGO2, GOT1, DNM2, EPS15, AKAP19, EIF4B, CCT8, CEACAM1, PHB1, PACSIN2, PSME2, OSBP2, AP2S1, H3C1, GRM4, EPX, ESD, GSR, RNF121, RPL19, G6PD, LIME1, IL5RA, ERBIN, PSMD9, ARMC8, UBE3B, RABEP1, PEF1, CD36, PAICS, HBD, FGB, CHMP6, PIN4, PSMD14, ZZEF1, ATP8A1

Column: elife-69808-fig5-data1.xlsx-Sheet1-Gene_name
Caption: 2016. Instead, our study design focused on 23 RBC proteins previously associated with malaria (**Figure 5—source data 1**)  Twenty-three RBC genes with strong links to malaria in the literature
Genes (22): ANK1, CD44, GYPC, EPB41, CR1, PIEZO1, SPTB, GYPB, BSG, ATP2B4, GYPA, SLC4A1, ABCB6, HP, GYPE, SPTA1, HBA2, HBA1, EPB42, HBB, G6PD, CD55
